Paper: PMC8656012
Source: Rummagene, which extracts columns of genes from supplementary tables. Genes are given as human symbols even where the study used another organism, and not in the table's order.

Column: 12890_2021_Article_1779.nxml--Predictors_of_low_FEV
Caption: that higher CTA obstruction score was independent factors associated with a low %FEV1.0 (Table **5**)  Predictors of low %FEV1.0 according to a multivariate logistic regression analysisBWBNPCRPsBPmPAPPVRCIRAPCTA
Genes (6): NPPB, NDUFB6, PCYT1A, PVR, LRPAP1, CRP
